Paper: PMC12533216 (part 4 of 5)
Source: Rummagene, which extracts columns of genes from supplementary tables. Genes are given as human symbols even where the study used another organism, and not in the table's order.

Column: 41598_2025_21595_MOESM9_ESM.xlsx-acinar-Column1_1
Genes (2298): GOLGA8B, ZNF736, WDR44, MYO5A, RBM25, MCCC2, NCOA1, NUFIP2, APPL2, VEZT, TTC7B, CDC40, FNDC3B, ZFYVE27, MDN1, RINT1, PHACTR2, ATM, RAB11FIP1, COA1, LRBA, VMP1, NTN4, PHKA1, STX5, CENPP, POM121, STX8, TANK, ZBTB20, ARMC8, CARS1, BACH2, PTPRA, RNF169, GCLM, SECISBP2L, NR3C1, ATOSA, NR1D2, STX17, PPCDC, LRRFIP1, NR3C2, TRAPPC11, BPTF, WDR33, CTDSPL2, COG3, KATNIP, SNX25, RUFY2, SLK, COMMD1, CAB39, BIRC2, PARM1, POLR2B, ARIH1, INO80, SFPQ, CRCP, ZNG1A, GOLM2, TNFRSF10B, DIS3L2, USO1, VRK2, SLC30A7, PPP1R12B, FOXO3, HEATR5B, CREBBP, NVL, LENG8, UBE2K, NUMB, ESCO1, ALCAM, TNPO1, MRTFB, KLHDC2, PER1, JMY, SRSF2, PTPN12, RNF13, RAP1GAP2, SGMS1, PIAS1, ADPGK, TVP23C, ITPR2, OSBPL2, UGGT1, PRKACB, CDC27, ITGA6, EPS8, WHAMM, FAM13B, RALGPS2, FBXO11, KDM5A, PLOD2, NFE2L2, CHD6, FBXO3, ZNF326, MTMR10, ZZEF1, SMAD1, LMTK2, MTAP, ATP10B, ZNF518A, ARGLU1, LPIN2, CEP112, TNPO3, TGFBR2, EPS15, BMERB1, WAPL, ABCC4, AREL1, ABHD18, CUL4A, CRYZL1, ZFAND3, ZNF148, SLAIN2, ARFGEF3, RSF1, HGSNAT, BICRAL, GOLGA8A, PCBD2, ZNF44, KIF1B, ABCD3, FAM168B, FBXO22, GCN1, BRD4, WWC1, NUP107, DIP2B, AAK1, OGA, SLC71A1, RERE, WSB1, UBP1, STRBP, SOS1, MICAL3, GCC2, N4BP2L2, GLYR1, LONP2, DDAH1, SEPTIN11, GOLGB1, SERINC5, OSMR, TXNIP, AUH, RHOBTB3, MCTP2, SLC39A11, ACVR1, FUBP3, NCOR1, PIAS2, NUBPL, CNOT6L, OTUD7B, GPATCH2, NIPBL, NSMAF, TTC28, USP24, GPCPD1, TACC2, TRIP12, FARSB, SCAF8, ANKLE2, PARD3B, ENOSF1, JAK2, IWS1, PAWR, PRPF18, ASCC1, FUT9, EXT1, NAALADL2, NCOA2, MBP, ZDHHC20, CBFB, NPLOC4, XPR1, PIBF1, KMT2C, BAZ1B, ANO6, MYO5B, PACS1, EOGT, RPRD2, PPP2R5E, NAA50, ZNF721, NOP58, AFDN, DTWD1, SLC49A4, ATE1, MAGI1, CACUL1, DOCK8, TP53BP2, OTUD4, FAF2, SERGEF, AQR, PIGG, CATSPERB, CYRIB, POLA1, SCMH1, IBTK, UBR4, IFT43, CGNL1, BTG2, ANKUB1, RBPJ, MAP2K5, THADA, ARHGAP17, PLEKHA1, MACROH2A1, GNPAT, PAG1, LCOR, XPC, DCAF1, ARFIP1, FBXL20, IFNGR1, TSG101, KLF3, ORC4, ADGRA3, DTNB, AFF1, MCPH1, SENP6, NRIP1, TYW5, SNRPA1, CYP3A5, SMCHD1, FBXW4, TNKS2, C2CD5, PATJ, UTY, CARNMT1, SH3BP4, FHIP2A, MGRN1, PELI1, LRRK2, SNTB1, FOXP2, RANBP2, ARFGAP3, PPP3CA, CAMK1D, ITSN2, ATP9B, RAI14, CEP68, MFSD6, ERBIN, SMURF1, TRIM2, RNF103, EIF4EBP2, REV3L, FAM222B, DYM, NUP214, UIMC1, ATP11B, ATP8B1, SPPL2A, SPIDR, ARFGEF1, TM2D1, ITGB3BP, MBNL2, SEPSECS, C9orf72, ZMYM4, CPEB2, SLC25A36, TBC1D12, NABP1, BBX, MSRA, PAIP2B, SUCO, RNF38, TBC1D22A, XPNPEP1, HMGXB3, SLC9A8, PPP6R3, MTX2, AEBP2, ATP6V1H, METTL15, MAP2K1, ATXN10, C1GALT1, TBC1D1, ZNF638, KHDC4, HERC1, RAPGEF1, CLK1, CCSER1, PDCD6IP, KALRN, MRE11, YTHDC2, TAF2, CERT1, USP8, FBXL17, PTPN3, LYPLAL1, CCNY, SMG7, ZNF791, BACH1, ARHGAP32, ZNF91, GTF2IRD1, R3HDM1, HIBADH, KIF1A, STXBP6, AK3, CEP83, PRMT3, UBR3, MAP3K5, MED27, NBPF12, SPATS2L, REPS2, ERC1, SKIC3, R3HCC1L, SNRK, ETS2, CNKSR3, ESYT2, PRKDC, PHC3, MET, DOCK7, TPR, ELP4, ZNF782, PKP4, PDLIM5, PARP4, ASCC3, MTF2, RAB27B, ZBTB35, RSRC2, KPNA4, NCOA3, CREM, TRIO, TTC7A, NDUFA10, DIP2C, MAN1A1, PDE8A, HNRNPH1, STIM1, SENP7, USP4, COPA, NUP43, RFFL, XKR6, CAMKMT, CTTN, MPC1, IST1, PPP1R12A, SLC30A5, STIM2, SNX9, ASL, JMJD1C, DNAJC5, ARNT, SOX6, PHACTR4, TBK1, TTC19, ORC5, SACS, UBE2D2, VGLL4, RPRD1A, MYO6, FBRSL1, UPF2, CNOT11, RPRD1B, ANKRD13C, FAM91A1, ADD1, DARS1, TARDBP, XRN1, EML4, PPP2R5C, RABEP1, ANKIB1, RNPC3, GIT2, VCL, OCLN, SHPRH, MECOM, GTPBP2, MICU1, HOOK1, ARHGEF4, IPO9, PPIL4, NSD2, COP1, KDM7A, CDH1, HTT, PRPF38B, TCF25, PSPC1, MAPK8, MFSD8, PNPT1, PAM, TANC1, USP15, DST, PLCB1, EP400, ZNF407, AP3B1, NEK7, TENT4A, CAND1, RNF24, THOC2, SUZ12, MOB3B, MARK3, CSNK1D, EWSR1, PUDP, RAB11FIP2, AGO3, TM9SF3, KLHL42, MYO1E, DLGAP4, PPP4R1, TMEM260, RAB27A, UBAP1, DNAJC24, DAP, CCDC12, DIXDC1, OGT, RRAS2, IL22RA1, SLC16A10, FOXN2, PBRM1, VPS37B, ATL2, TBC1D8, SEC22C, ELF2, MACF1, RPTOR, NUP54, SF3B1, LURAP1L, WDR11, DENND5A, BLTP1, PIK3CB, TIAM2, PRKAA1, ENAH, ZNF704, UBQLN1, SMIM14, UCK2, LARP4, PCM1, MOSMO, CARMIL1, MLH3, WWC2, NCKAP1, ARHGAP24, CHD9, CLASP2, PARL, DAPK2, SUCLG2, ASAP1, PPP2CB, WDFY3, MECP2, FBXL4, SMARCC1, RPS6KC1, INSIG2, CLPX, ELP2, CEP295, SSBP2, IL4R, FNTA, SEC63, PI4KA, UCHL5, WWOX, ARHGEF28, KLHL20, MARCHF7, SEC23B, KIAA1217, PPP2R2A, GPHN, PCCA, ZMIZ1, SF1, RPS6KA3, KDM3B, EXOC4, CDR2, TJP1, KRIT1, AGO2, MTA3, PIP5K1A, REEP3, LUC7L, CSNK2A1, KDM4B, TPST1, TRHDE, GGA2, NFKBIZ, ORMDL1, ITPRID2, SUN1, SCAF4, DNAAF9, YES1, AOPEP, PPP3CC, PPARD, SDCBP2, ALPK1, RRP12, HS2ST1, TRIM56, NDUFS1, FARP2, EFCAB14, SLC60A2, RPS6KA2, ACBD6, FAM133B, AFTPH, XPO6, MAGI3, RASGRP3, SETD5, ARHGAP12, POGZ, TTLL5, KLF7, PIK3C3, PITPNB, MNAT1, ANGEL2, NCOA6, CCDC125, ARID2, SACM1L, PPFIBP1, RSU1, INAVA, SLC7A2, ARL15, WDFY2, RHOT1, USP16, HOOK3, LRRK1, ADNP, PHIP, NOL10, KIAA0319L, RBM5, GBE1, VPS13A, SCAPER, AKNAD1, SGK3, N4BP2, SYCP2L, EEA1, CHKA, ZNF708, MAP4K5, GTF2I, FERMT2, EP300, AP3D1, PICALM, SHROOM3, ACYP2, RBM33, SMARCAD1, ERICH1, EEF2K, GTF2E2, CLMN, MTHFD1L, TMX3, CRYBG3, CTNND1, RRBP1, PLAGL1, RIC1, UBE3A, ATXN2L, LENG9, SPATA6L, FYCO1, BLOC1S6, FUBP1, TP53INP1, CEPT1, TLE4, PCGF5, PLEKHG3, NNT, PSEN1, GLS, FGF13, BTAF1, MYO1B, PRPF3, PDZD8, PPP2R5A, PIK3C2A, WIPI2, SRSF1, MRRF, CCDC91, PSMD11, FOXP1, KSR1, MED15, FBXO28, SPAG9, DMXL1, DDX50, ALDH18A1, MCM9, FHIP1A, PER2, ARHGEF3, WDR26, ORC2, PNPLA8, ADD3, HPCAL1, UACA, DHX15, ZMYND11, ANKRD36C, VPS13D, DOCK6, SLC25A21, CFAP161, ARHGAP8, GIGYF1, DDX24, CHD2, TRAPPC12, PPA2, DDX46, SREBF2, SPEN, NR2C2, TMEM131, RBM4, PIGA, NPC1, ATRN, RNMT, EPB41, ERBB3, RNF111, FAAH2, ARHGAP5, ERP44, ADCY9, COBLL1, MAMLD1, GOLPH3, EDRF1, RB1CC1, RNF11, SBF2, FANCL, CACNB2, LTN1, MAML3, SMC5, BCLAF1, ASCC2, CLOCK, DENND1B, RAD54L2, ANKS1A, EMSY, PPME1, TPD52L1, DDX6, ATP2A2, MIDN, MAPK1, GPATCH2L, TRRAP, CRADD, PAPSS2, SLC25A37, LUC7L2, RC3H2, NPAS2, CMC1, TAF1, ZBTB1, CDK5RAP2, ECPAS, TMEM87A, SAMD4B, TNS1, KIF13A, PHTF2, PDGFC, LSM14A, MTMR6, SEC23IP, DNAJB14, SLC12A7, SORBS2, SRFBP1, RASA2, RUSC2, PAK1, TRMT11, DCTN4, RNF168, FAM3B, SLC22A23, PIP5K1B, BMS1, DCAF5, RFX3, DCAF10, TRAPPC8, ANO10, EEFSEC, PROSER1, DDHD2, ZHX2, BAZ2B, BTBD1, KRABD5, DNMBP, MYO19, RABGEF1, IKBKB, PCED1B, RHBDD1, COMMD10, ZMYND8, UBL3, YTHDC1, SCFD2, DPM1, KDM5D, STK40, AFG2A, FAM149A, SENP2, TLK2, NSD1, FNDC3A, CDC73, SLF1, MEIS1, GNAQ, TRPM7, RAB22A, SP100, TASOR2, POLK, HBS1L, OPA1, LYN, ICE2, DDX42, CEP95, SLC20A2, MIS18BP1, UBE4B, NRF1, TRA2B, BRWD1, CENATAC, MON2, TET2, RTTN, NUP88, PSME4, VPS8, POLR3E, CLINT1, NUP58, DHX29, GPBP1, PKN2, IREB2, TSPAN13, ZNF431, SMURF2, DDHD1, ICA1, UBAP2L, ADAM10, SCYL2, RYK, STRADA, NOS1AP, GATAD1, TASP1, SUPT6H, INTS6, ADAMTS17, ECHDC1, DROSHA, ANKRD44, MAU2, HDHD3, BACE2, DNM2, HELZ, INPP4B, CDK17, GATA4, PDSS2, TTC17, APBB2, RC3H1, NHSL1, TCF7L2, TRAPPC10, SNX13, PLPP3, PNISR, HIPK3, UHRF2, TUT4, TDG, AP1G1, ARID4B, DHRS7B, GRIP1, LETMD1, ARHGAP26, CHCHD3, PRP4K, KMT5B, CHD8, FOXK2, KCMF1, CBFA2T2, BEND7, STAU1, KDM5B, CD44, ARMH4, ITCH, FILIP1L, TNS3, WWP1, HNRNPC, RABGAP1, RNF10, ZDHHC21, TEAD1, PAK3, RALGAPB, SLC19A2, PBX1, TXNRD1, SRSF11, RASSF1, FAM199X, TUG1, ROCK2, MAP7, ACTR3C, ELF1, IFNAR2, STRN3, PGGHG, SMAD3, YME1L1, PARG, UBE2G2, RDX, USP32, ZNF33B, ZNF75D, APPBP2, LRP6, KCNK1, GALNT2, AGPS, DENND4A, SFMBT1, WDR70, MAPK9, BLTP3A, VTA1, PGM2L1, PDS5B, RAPGEF5, FYRD1, UQCC1, PABPN1, HERPUD2, EIF4G3, NF1, TNRC6B, ARHGEF12, UBXN4, APTX, UBE2W, SCAMP1, DOCK5, ACOX1, PCGF3, CRY1, ZNF83, AMFR, LIMK2, MKNK1, YLPM1, CMSS1, MAGED1, ILRUN, ASXL2, DIP2A, FUT8, EPB41L4B, RASEF, KLHL2, GPD2, RBM27, LNPEP, WDPCP, FMR1, TCP11L1, CD46, ADAM17, AMBRA1, GSTO2, CCNL2, ELAPOR1, CDC14A, GAK, AGO4, INSR, NAP1L4, VOPP1, ATG10, UBR2, DCAF6, CUL5, SPOPL, ANKAR, TMEM161B, REPS1, LPP, CLCN3, SDCCAG8, ESF1, USP10, WAC, SF3B3, AMOTL1, UBR5, DCP1A, IPMK, TSC22D2, CCNH, DIAPH1, IDE, QRICH1, ESRRG, SLC35A3, BMPR2, LAMC1, FOXJ3, FRS2, HEATR1, MAP3K21, DDX10, CEP85L, GON4L, ABLIM1, TJP2, KIF13B, VCF1, MAPK14, NDUFAF2, CDK14, B4GALT5, CCNK, BTRC, UBAP2, TRAK1, RNGTT, MAST4, PTPRM, SMC1A, ETV6, CAPN7, RYBP, CLASRP, TBL1XR1, PRKG1, PHTF1, C6orf62, PPP2R2D, ANKRD12, SLC7A1, SPSB1, FBXW11, TMEM181, PIKFYVE, NAA15, PCMTD1, CHD7, PRKCE, NDFIP1, EHBP1, LEMD3, SPG11, HERC2, USP12, CYTH1, UBE2E2, CMTR1, SEL1L, PELI2, RAP1GDS1, ZNF100, CCDC66, CPEB3, TAF3, NSUN7, UFL1, FAM120B, LUC7L3, PRKD1, CREBRF, CCDC14, SLTM, THOC1, CDC42BPB, EPC2, CLIP1, WASHC1, GARRE1, RPGR, DHX36, ULK1, IL6ST, RALGAPA2, BTBD9, ASH1L, SUPT20H, ZFYVE16, SRP54, SMAD5, PDXDC1, OSBPL9, RNF217, HMBOX1, PRPF39, TAOK1, HUWE1, PAXBP1, PPP6R2, SNRNP70, SEC23A, NSUN6, ARIH2, UBE2O, WRN, MCM3AP, ABL1, ANKRD36, CEP164, ZMYM2, USP33, DLC1, SLC39A8, DPP8, PIGN, DMTF1, TBC1D9, EIF2AK3, CIAO1, SLMAP, KPNA1, ZFHX3, RHOBTB1, PTPN4, LNX2, TFPI, TCERG1, KLC1, USP9X, SIN3A, GOSR1, LRCH3, TOM1L1, ARL5B, BRD10, SIAH1, TNRC6A, GPBP1L1, FAM204A, MAPKAP1, PPP3CB, ABHD5, MIER1, NHLRC2, ZDHHC17, RUFY3, SLC33A1, DENND2B, GATAD2B, ARAP2, CDC14B, OTULIN, SFSWAP, EDA, LIMA1, EXOC1, RARS2, EXOC6B, PSME3IP1, XPO4, DENND2C, ZNF654, ACTR10, FBXO34, BABAM2, FNIP1, SEPTIN2, PRR14L, ITFG1, PTPN14, UBXN7, ABL2, TNKS, MPRIP, LRIG1, LRRC8B, TAOK3, GALNT11, KMT2E, NAA35, PCLO, RABGAP1L, IFRD1, RIOK3, ELL2, ZXDC, BTBD7, KIDINS220, CRK, NSRP1, PARP8, MED14, NPEPPS, DLG1, ANK3, IFT88, KAT6B, CDK12, CCPG1, MAP3K1, PRRC2C, PEX14, IP6K1, ZFYVE9, RAP1B, SYNE1, TTC21B, KATNBL1, RBM26, KIFC3, AAGAB, ZNF516, EVI5, RLF, FBXO38, FAM135A, CPLANE1, SLC22A15, IL15RA, TFCP2, HMGXB4, DNAJC1, EXT2, IMMP2L, SMAD4, MYO1D, TRPC4AP, URI1, TBC1D30, PHF12, MED13L, ITGAV, ASB3, HIVEP2, SMG6, VPS39, SSBP3, PTPN2, DOP1A, WNK2, KCTD3, FGF12, MED13, LEMD2, FARS2, PREP, ACIN1, ZNF875, SHANK2, PSMD12, ATP13A3, RASSF3, ARHGEF11, RNF149, RALGAPA1, NLK, ATG2B, CHD1, PDS5A, CSTPP1, MTMR12, GAPVD1, LPIN1, ANKH, FBXW2, MTUS1, GAB1, GMDS, NCOA5, RIPK1, DPH6, ATF7IP, ZNF212, FBXO31, ZRANB2, FIGN, OFD1, NCK1, FAN1, TAF11, CENPC, ARRDC3, SDK1, LRRC28, ZCCHC7, MEF2A, PLD3, COG6, STXBP5, CDC42SE2, AGTPBP1, ATP2C1, GTF2F2, TCF12, HNF4G, SHB, SH3RF2, ZNF254, DESI2, NBPF11, TMCC1, PRIM2, G2E3, FNBP4, DHRS3, ANKFY1, HERC4, VPS37A, GBF1, CEP70, FER, RANGAP1, TNFAIP8, PVR, PHF21A, FKTN, NUDCD3, FBXL5, TTLL7, RNF19A, SLC16A7, ERCC6L2, GAB2, UBE2E3, HLCS, ZNF592, UBA6, SUCLA2, MLXIP, DYNC1H1, APC, WDR75, MOGS, PPM1A, YARS1, SESTD1, TMEM65, ARB2A, TAMM41, TMOD1, GPATCH8, MINDY3, PRKRIP1, RAB5A, STAMBP, RSRP1, MARF1, MAT2A, SRBD1, AGAP1, MARCHF6, IMMP1L, PLEKHB2, DAAM1, MAPK8IP3, ZNF800, SCFD1, BRAF, RBM39, MGAT5, PRDM2, ZBTB43, RNF34, CSTF3, NBPF15, ZDHHC13, MBTD1, FAM107B, RREB1, ATR, ZYG11B, STX16, ANAPC5, RCOR3, MFF, PUM3, SS18, PRKCI, OTUD7A, REV1, ATRX, DDX39B, MBD2, ZNF710, RAB21, FAR1, ZFP36L1, RAB18, MDM4, TDRD3, TBC1D22B, VPS53, SNX19, C1RL, TBC1D15, YTHDF3, PTBP2, ABI1, RSBN1L, FBXW8, DCUN1D2, SHOC2, SUPT3H, XPO5, SEC24A, WDR41, PPP4R3A, ATXN7, FOCAD, MYCBP2, EHMT1, USP7, CDK8, ZCCHC2, GOPC, ZFC3H1, BABAM1, NFX1, MAP3K7, CPSF6, AGAP9, GULP1, EFR3A, SECISBP2, CLEC16A, TMEM163, NSMCE2, MAPK1IP1L, RNF216, SLC30A9, XIAP, BRD9, EFL1, TBL1X, TMED5, BRWD3, RBBP6, FBXW7, PIK3R4, KMT2A, WWP2, TCHP, LARP1B, AHI1, IGF2R, SEC31A, EPG5, UPF3A, FRK, LGR4, LRRFIP2, ESRP1, CHFR, SYNE2, MAP3K3, HOMER2, C3orf52, UBR1, RAPH1, PPARA, PLEKHA5, TOM1L2, GSK3B, PPP2R3A, KPNA6, RBM6, LATS1, RIF1, CCDC6, CUZD1, CSNK1G3, BCAS3, CABIN1, WDR37, POU2F1, MCU, GALNT7, PARN, TLK1, EPS15L1, PTEN, STX18, MAN1A2, CCM2, TCF20, TFDP2, RPS6KB1, ZNHIT6, TANC2, COQ8A, ZC3H14, RAB10, STT3B, ICA1L, MIPOL1, EXOC6, PYROXD1, TMEM120B, FGD4, CPD, PIK3CA, STK39, NDFIP2, NADK2, RPAP2, ERN1, CCNT2, KLHL24, ULK4, TGIF1, NDUFAF6, PTPN11, TAF15, TM9SF4, ABHD3, SIPA1L3, STX12, SPG7, C1orf52, NIBAN1, STAT3, STK3, NUP98, CALCB, WTAP, FOSL2, ALPK3, TBC1D23, FARP1, ATG7, KDM4C, RNF4, USP36, GAREM1, ATG5, TOPBP1, PSD3, ABCB7, PCF11, SLC35E1, CREBZF, PPWD1, PILRB, BAZ1A, SPIN1, NSD3, RTCA, SREK1, HECTD1, TUBGCP3, SAP30BP, EIF3J, NAA16, MIB1, BTBD10, NFAT5, ROCK1, ZSWIM6, FIP1L1, SETD2, TTC14, DPY19L3, VPS36, NSUN3, MANBA, PHF20L1, PRKN, URGCP, CDK11A, SRGAP1, SMYD3, RALY, RAB12, NDEL1, PISD, EPM2A, KAT6A, GRB10, ALMS1, WDR43, PRRC2B, SCLT1, PAN3, ETNK1, ZNF652, TRIM66, KHDRBS3, NSF, XRCC4, MAP2K4, PPFIA1, KIAA1328, RASA1, NUMA1, CLASP1, PSMD5, ZNF700, CTBP2, PCSK7, TMEM39A, GLG1, MGMT, KIF2A, ARFGEF2, SLC35B3, WIPF1, LARP4B, FZD6, DMD, ERCC5, GIPC2, RAB11FIP3, NEXMIF, ZCCHC17, MCCC1, NIPAL2, NEBL, GCLC, HGD, SSH2, MAP3K4, ICE1, MIA2, RSRC1, PSMD1, ZNF680, CUL1, TMEM87B, HIBCH, MICU2, KDM2A, ROR1, CMTM4, RAB3GAP2, UAP1, SLC7A11, CEP192, DENND4C, UVRAG, EPC1, TAPT1, DTNA, WASHC5, TYW1, ANAPC10, FAM13A, ZNF609, FBXO32, SIK2, CCDC88A, HMG20A, CDC16, RASAL2, UBE2E1, ATAD1, TC2N, NAV2, ATP2B4, SYNRG, ACVR2A, EGF, SPTLC1, NEK9, SPATA13, ILKAP, EPB41L5, PUM1, PCID2, FRY, TMEM62, TRAF5, SEC16A, MTMR1, LCLAT1, UBAC2, CSPP1, NBEAL1, CCAR1, LMBRD1, RNF115, SETX, USP25, MARCHF5, SEC24B, AKAP13, ANKRD17, PPP1R13B, AZIN1, NEMF, BSDC1, ATAD2B, EXOC5, GTF2B, ARHGEF7, SP3, STAM2, TMEM178B, KIAA0232, TAB2, MYSM1, DDX59, SH3D19, GTPBP10, ACOX3, TARS3, FAM193A, ANKRD10, CREB1, IFT74, SRPK2, WDFY1, MTOR, TMCO4, DCAF8, IL6R, EDEM3, GATAD2A, LNPK, UBE2H, ZER1, SMARCA2, ARMC9, CUL3, MGA, KANSL1L, ANKRD28, CBR4, ZNF655, CCDC93, SMAD2, NT5C2, MYEF2, MAP3K20, NRG4, DIAPH2, DHX9, MAPK6, SDAD1, NGLY1, ACSL3, ZNF277, SLC2A13, VPS13B, TMEM33, RSPRY1, LIFR, EPN2, ZFAND6, KDM1A, HPS4, PHF14, DPP10, SND1, ZNF207, CEMIP2, ORC3, ATG13, STAU2, NFKB1, MROH1, GDAP2, PHLDB2, LRCH1, CNST, STAG2, SCAF11, LIMD1, CWF19L2, SLC37A3, FANCC, RAB6A, SVIL, THRB, HYCC2, XRN2, TM9SF2, SLC30A6, AGFG1, GSE1, WBP1L, SHLD2, AGPAT3, TBC1D5, LARP1, DYNC1LI2, AP3S2, ELAVL1, ARID1B, SLC23A2, AHCYL2, ANKRD11, AFF4, LIMS1, SPPL3, MFN1, ENTPD4, TMEM131L, PUM2, RBL2, MBNL1, NFIA, MACO1, TMEM117, TENT2, STAM, ZNRF2, CELF1, SCML1, UNC13B, ZNF33A, OAF, HNF4A, INTS8, ZNF37A, PLIN5, DLG3, MYRIP, NUP153, STARD13, PCYT1A, TMEM259, VPS50, TASOR, BRD1, TUBGCP2, ARHGAP44, BCAT1, NRCAM, VWA8, UBE3C, PSMF1, KIAA1671, MPPE1, SETBP1, TRAPPC9, EVL, DPY19L1, GTF3C2, DIDO1, NMD3, HNRNPL, MKLN1, LRRC8D, VTI1A, NCBP1, TRIM44, IGF1R, LNX1, SLC39A9, CYFIP1, SOS2, PARD3, MTR, PTPRK, DDX5, PPP1R9A, AKAP10, RAB3GAP1, ACACA, NUDT12, ST7, RBFOX2, FGFR1, PPP6C, PPM1B, CHRM3, LYPD6B, SIMC1, SNX4, CNOT2, MAP3K2, CA12, ATXN1, INO80D, CPQ, RAPGEF6, MYO5C, COG5, AKAP9, SEL1L3, RANBP17, JADE3, TOP2B, FBXO42, DHX57, ADAR, CMTM8, ADK, QSER1, DDX17, ZNG1B, SLC25A13, BMPR1A, DTNBP1, CTNND2, KANSL3, PAFAH1B1, PLEKHM2, RELCH, IQGAP2, RAPGEF2, STAG1, NUS1, CAMK2D, TRIM33, ARHGAP21, HIVEP1, ATP11A, PITPNA, KIF16B, EPB41L2, TPK1, CCDC50, IQCB1, DPYD, SLC44A1, XPO7, BCL6, RICTOR, PHACTR1, CCNL1, CREB3L2, VPS4B, CSNK1G1, ALS2CL, ANKHD1, B3GALNT2, IGF2BP2, HNRNPD, TSNARE1, MAST2, FKBP5, U2SURP, PMM2, MAP4, PLEKHA7, CAPZA1, PRPF40A, DEF6, PARVA, GRAMD2B, OLA1, STK4, WIPF2, FEM1C, METTL16, ATXN2, CDC42BPA, PIGL, ZC3H6, USP53, DOCK9, PCNX2, PHKB, CAAP1, ARID4A, TTI1, TMTC2, PNN, LRPPRC, NIPAL3, SLC35F5, ZNG1E, USP54, PARP14, USP47, PITPNC1, ZNF506, CDYL, RNF130, RIN2, CCSER2, DNAH14, MYO10, SLC11A2, DERA, SENP5, USP40, ZFR, AATF, RBBP4, REL, CTNNA1, DGCR2, SH2D4A, FTO, TRA2A, ALDH1L2, L3MBTL4, GORASP2, INTS10, TRIM27, SAMD4A, YAP1, SPECC1L, ZNF292, MED23, KMT2D, SLC16A12, FNIP2, UTRN, YAF2, MYO9A, BCLAF3, ABCA5, TMF1, USP3, GRB2, ETFDH, SEC22B, DENND5B, BNIP2, SNX14, TAX1BP1, FUS, BTD, UBN2, PLEKHM3, PLSCR1, CSAD, NEDD4L, USP48, TXNDC11, SH3PXD2B, MLYCD, UGGT2, CPEB4, ARMH3, AHCTF1, ATP9A, TPP2, SLC36A4, GLIS3, LHFPL2, KDM6A, NOSTRIN, TANGO2, GNPTAB, WDR59, SIPA1L1, TMOD3, HECTD4, LARGE1, SNAP23, PPP3R1, PGS1, ACAD11, SAMTOR, USP6NL, RBM47, CNOT4, DCAF7, PEAK1, PTAR1, FGGY, NUP133, RFX7, GPR107, ACO1, MPP7, STXBP2, CSNK1A1, FGD6, HDAC8, AKAP8L, PTCD3, N4BP1, SAMD12, SMG1, EYA3, LTO1, IARS1, PTPRN2, RAB7A, LONRF1, KANSL1, CDKAL1, PDCD4, ZBTB44, SLC38A1, MAP4K3, EXOC2, PAFAH1B2, CFLAR, ABHD2, TOR1AIP1, FAF1, LPGAT1, PDE7A, ARID1A, THUMPD2, DHX32, RHOQ, MAN2A1, SLC71A2, PITRM1, DNM1L, PCNX1, GGNBP2, PHLPP1, MSH3, RSBN1, MIPEP, ANKRD6, FBXO9, GIGYF2, SH3RF1, PCSK5, KANK1, PALS1, MTMR3, SHTN1, SPRED2, ARHGEF10L, PGCKA1, ATF6, WDR20, MBTPS1, RLIM, ECHDC2, ST7L, MACC1, SUDS3, PLXNA2, TRIT1, SIK3, SLC25A16, OXR1, ZNF451, UBE4A, MPZL1, RIC3, SRSF10, YIPF4, TOGARAM1, TUT7, SRPK1, SEC22A, PPP2CA, CALU, CD2AP, SLC41A2, PHF3, QKI, MRTFA, AVL9, SLC25A26, NFIB, FOXO1, CBLB, SLC38A9, CDK13, OSBPL8, PPIP5K2, WDR7, BOD1L1, BIRC6, FCHSD2, GOLGA4, TMEM51, SETD7, BORCS5, VPS54, STK33, CUX1, ATP4A, DOCK1, RAF1, USP9Y, PER3, NKTR, SWT1, FOXN3, PTK2, LRMDA, USP34, MLLT10, MTREX, DMGDH, ME2, VAV2, CEP350, NBAS, VPS35L, PPHLN1, ARHGAP10, POLR2J3, CHIC2, CWC27, CCNT1, RNF144A, DICER1, FCHO2, HNRNPLL, TULP4, RORA, WASL, ASXL1, ASPH, EIF3B, RAB28, UMAD1, PTPRJ, KLHDC10, MAP2, SPOP, EIF5B, GRHL2, ZNF26, PIP4K2A, RCL1, CADPS2, CMIP, ZNF644, PPP4R3B, NR2C1, HGS, QTMAN, DYRK1A, NAA25, FRYL, FBXO4, RANBP9, ACAP2, SRRM2, LMBR1, DUSP16, UBA5, ALG13, SRSF4, ODR4, STOX2, TMEM165, MPHOSPH8, VPS13C, WNK1, EPAS1, ZNRF3, UBE2G1, TMEM41B, ZNF280D, USPL1, SEC24D, SUMF1, SMAP1, ANAPC1, NR6A1, MORC3, KIFAP3, HIPK1, ACER2, MIGA1
